Paper: PMC13814653
Source: Rummagene, which extracts columns of genes from supplementary tables. Genes are given as human symbols even where the study used another organism, and not in the table's order.

Column: mmc5.xlsx-TableS4-Unnamed_1
Genes (2274): A1CF AADAC AASS ABCA4 ABCA5 ABCC3 ABCC5 ABCC6 ABHD14B ABHD17C ABHD2 ABHD3 ABI3BP ABO ABRACL ABTB3 ACAA2 ACADS ACBD5 ACE ACKR1 ACOT9 ACSF3 ACSL1 ACSL5 ACSS2 ACTG2 ACVRL1 ACY3 ADAM28 ADAMTS10 ADAMTS15 ADAMTS17 ADAMTS6 ADAMTSL5 ADAP1 ADARB1 ADD3 ADGB ADGRB2 ADGRE5 ADGRG6 ADGRG7 ADGRL3 ADGRV1 ADH1C ADH6 ADI1 ADPRS ADTRP AFDN AFF2 AFP AGAP3 AGK AGMAT AGPAT2 AGPAT4 AGR2 AGR3 AGT AGTRAP AGXT2 AHCYL1 AJUBA AK1 AK2 AK7 AK9 AKAP1 AKAP14 AKAP19 AKR1A1 AKR1B1 AKR1B10 AKR1C3 AKT3 ALDH18A1 ALDH1A1 ALDH1L1 ALDH2 ALDH4A1 ALDOB ALPI ALPK1 ALPK3 ALYREF AMER2 AMN AMOT AMOTL2 AMPD3 ANG ANKRD12 ANKRD40CL ANKRD45 ANKRD6 ANKS4B ANO9 ANPEP ANTXR1 ANXA1 ANXA11 ANXA13 ANXA5 ANXA6 AOAH AOC1 AP1M2 AP1S2 APBB1 APLP1 APOA1 APOB APOBEC1 APOBEC3C APOBR APOC3 APOE APOL4 APOL6 APOO APPL2 AQP1 AQP5 AQP7 AQP8 ARF6 ARHGAP18 ARHGAP26 ARHGAP27 ARHGAP29 ARHGAP32 ARHGAP39 ARHGEF10L ARHGEF16 ARHGEF4 ARID3A ARID5B ARL14 ARL3 ARL4C ARL4D ARMC2 ARMC3 ARMCX2 ARMH4 ARNT2 ARPC3 ARSG ARSL ART5 ASB3 ASL ASPM ASXL3 ATF7IP2 ATN1 ATOH1 ATP10B ATP11C ATP13A5 ATP1A1 ATP1A2 ATP1B1 ATP1B2 ATP2A3 ATP2B2 ATP2C1 ATP2C2 ATP5IF1 ATP6V0E2 ATP6V1B2 ATP6V1G1 ATP7B ATP8A1 ATP8B1 ATRNL1 ATXN10 AVPI1 AXIN2 B2M B3GALT5 B3GNT3 B3GNT5 B3GNT7 B4GALNT3 B4GALNT4 B4GALT6 B9D1 BAIAP2 BAIAP2L1 BAIAP2L2 BAIAP3 BAMBI BATF2 BBLN BBOF1 BBS2 BBS4 BBS5 BCAS1 BCAS4 BCAT1 BCL2L14 BCL2L15 BDH1 BEX1 BEX2 BEX3 BICD1 BICDL2 BLACAT1 BLVRB BMP2 BMP2K BMP3 BMP4 BMP7 BNIP5 BPIFB4 BPNT2 BRI3BP BRINP1 BSPRY BTBD17 BTBD19 BTF3L4 BTG1 BTNL3 BTNL8 BTNL9 C11orf86 C12orf56 C14orf132 C1QTNF12 C1S C1orf115 C1orf116 C1orf21 C1orf210 C2 C22orf15 C2CD4B C2orf66 C2orf72 C2orf81 C3orf18 C3orf85 C5AR1 C5orf15 C6 C6orf118 C7orf57 C8G C8orf82 C9orf152 C9orf72 CA1 CA13 CA14 CA2 CA4 CA7 CACHD1 CACNA1D CACNA2D2 CACNA2D3 CACNG8 CADM1 CADM2 CADM4 CALB1 CALD1 CALU CAMK2N1 CAMSAP1 CAMSAP3 CAP2 CAPG CAPN1 CAPN15 CAPN5 CAPN8 CAPS CAPS2 CAPSL CARD10 CARD11 CARD16 CASK CASP1 CASP10 CASP5 CASP6 CASP8 CAST CAT CAVIN1 CBLC CBX1 CBX5 CBX6 CBY1 CC2D2A CCDC146 CCDC157 CCDC160 CCDC167 CCDC17 CCDC170 CCDC181 CCDC198 CCDC30 CCDC40 CCDC74A CCDC74B CCDC80 CCK CCL15 CCL2 CCL20 CCN2 CCNA1 CCND2 CCNG2 CCNI2 CCNO CCT2 CD164 CD177 CD24 CD244 CD2AP CD81 CD83 CD99L2 CDA CDC20B CDC42BPA CDC42EP3 CDC42EP5 CDC50B CDCA7 CDCP1 CDH1 CDH11 CDH17 CDH2 CDH6 CDHR1 CDHR2 CDHR5 CDIPT CDK14 CDK18 CDK2AP1 CDKL2 CDO1 CDR2L CDS1 CDX1 CDX2 CEACAM1 CEACAM5 CEACAM6 CEACAM7 CEBPG CELF2 CELSR1 CENATAC CENPE CENPVL3 CEP112 CEP128 CEP170 CEP19 CERS1 CES2 CES3 CFAP100 CFAP144 CFAP206 CFAP210 CFAP251 CFAP276 CFAP300 CFAP43 CFAP45 CFAP46 CFAP47 CFAP52 CFAP54 CFAP57 CFAP65 CFAP69 CFAP70 CFAP73 CFAP77 CFAP90 CFAP91 CFAP96 CFD CFI CFL1 CFL2 CFTR CGN CGNL1 CHCHD7 CHD9NB CHDH CHGA CHI3L1 CHMP3 CHMP4C CHN1 CHP1 CHP2 CHPT1 CHRDL1 CHST11 CHST13 CHST3 CHST7 CHSY1 CIBAR1 CIBAR2 CIMAP3 CISD3 CKAP5 CKB CKMT1A CLCA1 CLCN4 CLCN5 CLDN15 CLDN18 CLDN19 CLDN4 CLDN5 CLDN7 CLEC18B CLGN CLIC1 CLIC5 CLIC6 CLINT1 CLK3 CLRN3 CLTCL1 CLUL1 CLXN CMBL CNDP2 CNKSR1 CNN3 CNNM4 CNTN3 CNTNAP2 CNTNAP4 COBL COL11A1 COL17A1 COL18A1 COL26A1 COL2A1 COL4A5 COL5A3 COL6A1 COL8A2 COL9A1 COL9A2 COL9A3 COLGALT2 COMMD2 COMP COMTD1 COPRS COPS9 CORO2A CORO2B COTL1 COX19 COXFA4L3 CP CPA4 CPE CPEB2 CPNE2 CPPED1 CPS1 CPT1A CPT1C CPXM2 CRACR2B CRB3 CREB3L1 CREB3L3 CRIP2 CROCC CROT CRTAP CRY1 CRYAB CRYBG1 CRYL1 CSAG1 CSE1L CSGALNACT2 CSK CSKMT CSPP1 CSRP2 CST3 CTDSPL CTNNAL1 CTNND1 CTPS1 CTSF CTSH CTSL CTSS CTSV CTTNBP2 CTXN1 CTXND1 CUEDC2 CUX2 CWC27 CX3CL1 CXCL14 CXCL5 CXXC5 CYBA CYBRD1 CYFIP2 CYP1B1 CYP2B6 CYP2C18 CYP2C19 CYP2C9 CYP2S1 CYP2W1 CYP3A5 CYP4F3 D2HGDH DAD1 DAG1 DAP DAPK1 DAW1 DBI DBN1 DCAF11 DCAKD DCDC1 DCLK2 DDC DDHD2 DDIT4L DDX18 DDX60 DECR2 DEGS1 DEGS2 DENND2D DENND6B DEPDC7 DEPTOR DERA DGAT1 DGKI DGKQ DHRS11 DHX40 DIO2 DIXDC1 DKK2 DKK3 DLEC1 DMBT1 DMD DMPK DMRT3 DMRTA2 DMTN DMWD DNAAF1 DNAAF11 DNAAF3 DNAAF4 DNAH5 DNAH7 DNAI1 DNAI2 DNAI3 DNAJC22 DNAL1 DNALI1 DNASE1 DNER DNM2 DNMBP DNPEP DOCK3 DOCK6 DOK4 DOK5 DOK7 DOP1B DPCD DPP4 DPP8 DPPA4 DPY19L1 DPYSL4 DQX1 DRC1 DRC11 DRC3 DRC7 DRC9 DSC2 DSG2 DSP DST DSTYK DTNA DTX2 DTX3L DTX4 DUT DYDC2 DYNC2H1 DYNLL1 DYNLRB2 DYNLT1 DYNLT5 DZANK1 DZIP1L E2F3 EBF4 EBP ECEL1 ECHDC2 ECHDC3 ECRG4 EFCAB12 EFCAB6 EFEMP1 EFHB EFNA1 EFNA2 EFNB3 EFS EGFL6 EHBP1L1 EHF EHHADH EID2 EIF4B EIF6 ELAPOR1 ELF1 ELF3 ELF4 ELMO3 ELN ELOVL5 ELOVL7 ELP5 EMC2 EML1 EML4 EMP2 EMX2 ENKD1 ENKUR ENO2 ENPP2 ENPP7 ENTPD8 ENTREP1 EPAS1 EPB41 EPB41L4B EPCAM EPHA2 EPHA4 EPHB3 EPHX2 EPN1 EPS8 EPS8L2 EPS8L3 EPSTI1 ERBB3 ERBB4 ERCC1 ERICH4 ERN2 ERO1A ERP27 ESPN ESRP1 ESRP2 ETHE1 ETV7 EVPL EXOC3L4 EXOSC10 EXOSC6 EYA1 EYA4 F11R F2RL1 F5 F7 FA2H FAAH FABP1 FABP2 FABP6 FADS1 FADS6 FAHD1 FAM107A FAM13A FAM161A FAM162A FAM171A2 FAM177A1 FAM181B FAM227A FAM229B FAM3B FAM3D FAM81B FAM89A FANK1 FAR2 FARP1 FASTKD4 FBLIM1 FBLN2 FBN2 FBP1 FBXL2 FBXL7 FBXO44 FBXW2 FCGBP FCGRT FDFT1 FER1L5 FERMT1 FEZ1 FEZF1 FGA FGFR1 FGFR2 FGFR3 FGFR4 FHDC1 FJX1 FKBP10 FLVCR1 FLVCR2 FMO4 FMO5 FMOD FNDC4 FNDC5 FOLR1 FOXA1 FOXA2 FOXA3 FOXD2 FOXF1 FOXJ1 FOXN4 FOXP1 FOXP4 FRAT2 FRMD1 FRMD4B FRMPD3 FRYL FRZB FSCN1 FSTL1 FTL FUT2 FUT3 FUT4 FXYD6 FZD1 FZD5 FZD6 FZD8 G0S2 GABRA2 GAD1 GADD45A GAK GAL3ST1 GALE GALM GALNT11 GALNT12 GALNT17 GALNT5 GALNT7 GAS1 GAS2L2 GAS7 GASK1B GATA6 GATM GBA3 GBP2 GBP3 GCH1 GCLM GCNT1 GCNT2 GCNT3 GDA GDF11 GDF5 GEM GET1 GFPT1 GFRA1 GIPC2 GJA1 GJB1 GJB2 GJB3 GLB1L GLI1 GLI3 GLIS3 GLRX GLRX3 GLS GLT1D1 GLT8D1 GLTPD2 GLYCTK GMDS GMNC GMNN GMPR GMPS GNA11 GNAL GOLGA4 GOLGA8B GOLIM4 GOLM1 GOLT1A GP2 GPA33 GPAT4 GPBP1L1 GPC3 GPD1 GPM6A GPNMB GPR15LG GPR160 GPR162 GPR35 GPR39 GPRASP1 GPRASP2 GPRC5A GPRC5C GPRIN3 GPX1 GPX2 GPX7 GPX8 GRAMD1A GRAMD1B GRAMD2B GRIK5 GRM8 GRTP1 GSDMB GSDMD GSE1 GSKIP GSTA1 GSTA2 GSTK1 GSTO1 GTPBP1 GUCA2A GUCA2B GUCD1 GUCY1A2 GUCY2C GUSB H2AC6 H2BC9 HAAO HACD2 HACL2 HADH HDAC1 HDAC5 HDAC7 HDAC9 HDHD3 HEG1 HELLS HELZ2 HEPACAM2 HEPH HGD HHLA2 HIPK1 HIPK2 HK1 HK2 HKDC1 HLA-A HLA-B HLA-C HLA-DRB1 HLA-E HLA-F HMGB3 HMGCR HMGCS1 HMGCS2 HMGN3 HNF1B HNF4A HNF4G HNMT HOATZ HOOK2 HOXA10 HOXA3 HOXA5 HOXA9 HOXB13 HOXB5 HOXB6 HOXB7 HOXB9 HOXC6 HPCAL1 HPGD HPN HSBP1 HSBP1L1 HSD11B2 HSD17B11 HSD3B2 HSF2 HSH2D HSPA1A HSPB1 HSPB8 HTATIP2 HTR2C HYAL1 HYDIN ICA1 ICA1L ID3 ID4 IDH1 IDH2 IDI1 IFFO1 IFI16 IFI27 IFI27L1 IFI35 IFI44 IFI44L IFI6 IFIT3 IFITM2 IFITM3 IFT140 IFT172 IFT22 IFT27 IFT38 IFT46 IFT54 IFT57 IFT81 IGFBP3 IGFBP7 IGSF1 IGSF3 IGSF9B IHH IK IKBIP IL17RD IL18 IL22RA1 IL2RG IL32 IL4R IL5RA IL6R ILDR2 IMMT IMPA2 IMPDH2 INAFM1 INAVA INF2 INSIG1 INSM1 IP6K2 IPO4 IQANK1 IQGAP1 IRF2BPL IRF6 IRF8 IRS2 ISG15 ISX ITGB4 ITGB6 ITLN1 ITM2C ITPK1 ITPKA ITSN2 JAK3 JAM3 JAZF1 JUP KALRN KATNAL1 KATNB1 KCNE3 KCNH2 KCNIP1 KCNK5 KCNK6 KCNMB4 KCNN3 KCNN4 KCTD16 KCTD17 KCTD8 KDF1 KHDRBS1 KHK KIAA0586 KIF12 KIF1A KIF1C KIF22 KIRREL1 KITLG KL KLC4 KLF4 KLF5 KLF6 KLHDC7A KLHL13 KLHL21 KLHL29 KLHL7 KLK1 KNDC1 KRT18 KRT19 KRT20 KRT8 KRTCAP3 KYNU L1TD1 LAD1 LAMA2 LAMA5 LAMB2 LAMB3 LAMP1 LAMTOR4 LANCL1 LAPTM4B LARGE2 LATS2 LBR LCLAT1 LCN12 LCN15 LCN2 LCOR LDLR LDLRAD4 LEPR LFNG LGALS14 LGALS2 LGALS3 LGALS4 LGALS9 LGI1 LGMN LGR4 LHFPL3 LIAS LIMA1 LINGO1 LIPG LIPH LITAF LIX1L LLGL2 LMNB2 LMO4 LMO7 LMX1A LONRF2 LPAR5 LPCAT1 LPCAT4 LPGAT1 LPP LRATD1 LRATD2 LRCH2 LRG1 LRP1B LRR1 LRRC19 LRRC27 LRRC31 LRRC43 LRRC46 LRRC49 LRRC4B LRRC56 LRRC74B LRRIQ1 LRRN1 LRRN2 LSM14A LSR LTBP2 LTBP3 LTBR LTK LUZP1 LY6H LY75 LYNX1 LYSET LZTFL1 LZTS1 LZTS3 MACC1 MAGEA12 MAGED2 MAL2 MALL MAMDC2 MAMDC4 MAN1A1 MAN2A1 MAOA MAP2K1 MAP3K12 MAP3K19 MAP3K5 MAP6 MAP7D1 MAP9 MAPK10 MAPK13 MAPK15 MAPK3 MAPK4 MAPK8IP1 MARK1 MARVELD3 MAST2 MATCAP2 MAVS MAX MBOAT1 MBOAT2 MCFD2 MCM3 MCMBP MCOLN3 MCRIP2 MCUB MCUR1 MDGA1 MDH1B MECOM MED25 MELTF MEP1A MEST METAP1 METRN MFF MFGE8 MFNG MFSD2A MGAT4A MGLL MGST1 MGST2 MICAL1 MIPOL1 MISP MITF MKI67 MKNK1 MLEC MLF1 MLKL MLLT1 MLLT3 MLN MLPH MLXIP MLXIPL MME MMP1 MMP15 MNX1 MOGAT2 MOGAT3 MORC4 MORN2 MORN3 MORN5 MPC2 MPP7 MPST MPZL3 MRFAP1 MRLN MRPS34 MRPS6 MSI1 MSI2 MSMO1 MSN MSR1 MST1 MST1R MSX1 MSX2 MTFR2 MTHFD1 MTMR1 MTMR11 MTMR4 MTSS1 MTSS2 MTTP MTUS1 MUC1 MUC12 MUC13 MUC17 MUC2 MUC3A MUC4 MVP MX1 MXD1 MXI1 MXRA8 MYB MYH10 MYH11 MYH7 MYO15B MYO1A MYO1B MYO1C MYO1D MYO5A MYO5B MYO6 MYO7B MYOCD MYOF MYOM3 MYORG MYRF MYZAP NAALAD2 NAALADL1 NAB1 NABP1 NADSYN1 NAMPT NAP1L1 NAP1L3 NASP NAT14 NAT8 NAV1 NAV2 NBEA NBL1 NCBP2AS2 NCDN NCK2 NCMAP NCOA7 NDFIP2 NDN NDRG1 NDRG4 NDUFB11 NEBL NECAB1 NECAB2 NEDD4L NEDD9 NEK10 NEK9 NET1 NEU4 NEURL1 NEUROD1 NFATC1 NFATC4 NFIA NFIB NFIC NFIX NFKBIZ NGLY1 NHERF1 NID1 NIPAL1 NIPAL2 NIPSNAP2 NLGN2 NLRC5 NLRP2 NME5 NNAT NOL4L NOL6 NOLC1 NOSTRIN NOTCH2 NOX1 NPC1L1 NPDC1 NPHP1 NPIPB15 NR1D2 NR1H3 NR1H4 NR1I2 NR2F2 NR2F6 NR5A2 NRARP NRBP2 NRIP1 NRP2 NRSN2 NSD2 NSMF NT5C3A NT5C3B NT5E NTM NTN4 NUDT21 NUMB NUP210 NWD1 NXN NXPE1 NXPE4 OAS1 OAT OBSL1 ODAD1 ODAD2 ODAD4 ODF2 OPA1 ORAI1 ORAI2 OSBPL8 OSCP1 OSTN OTULINL OTX1 OTX2 OXER1 P2RX4 P2RY1 P3H1 P3H3 P4HTM PACSIN2 PADI2 PAFAH1B3 PAG1 PAICS PAK1 PALLD PALMD PANK3 PAPSS2 PARK7 PARP12 PARP14 PBDC1 PBLD PBRM1 PBX1 PBX4 PBXIP1 PCBP4 PCDH1 PCDH11X PCK1 PCK2 PCNT PCNX4 PCOLCE PCP4 PCSK5 PCSK9 PCYT2 PDCD4 PDE11A PDE3A PDE8A PDGFA PDGFC PDGFRA PDGFRB PDHA1 PDK3 PDLIM1 PDLIM4 PDLIM5 PDPN PDXDC1 PDZRN3 PDZRN4 PEA15 PEG10 PELP1 PER2 PERP PEX5 PFKFB2 PFKFB4 PFKL PFN2 PGAP1 PGAP4 PGAP6 PGCKA1 PGGHG PGPEP1 PHACTR2 PHGR1 PHLDA1 PHYHIP PID1 PIERCE1 PIEZO2 PIGR PIGZ PIK3C2B PILRA PITX1 PITX2 PIWIL4 PKD1L2 PKD2 PKDCC PKIB PKM PKNOX2 PKP2 PKP3 PLA2G2A PLA2G4F PLA2R1 PLAAT3 PLAC8 PLCB3 PLCB4 PLCXD2 PLD1 PLD3 PLEK2 PLEKHA4 PLEKHA6 PLEKHG3 PLEKHG4B PLEKHG6 PLEKHJ1 PLEKHS1 PLLP PLPP2 PLS1 PLS3 PLSCR1 PLTP PLXNB2 PM20D2 PNCK PNLIPRP2 PNMA1 PNMA3 PNMA8A PNMA8C PODXL POF1B POFUT2 POLI POLR2A POLR2D POLR2H POLR2I POLR3H POMGNT2 POSTN POU3F3 PPARG PPCS PPIE PPIL4 PPP1R14A PPP1R14D PPP2R2B PPP3R1 PPP4R3A PRAF2 PRAG1 PRAP1 PRCP PRDM11 PRDM16 PRDX3 PRELP PREP PREPL PRKAA2 PRKACA PRKAG2 PRKAR1A PRKAR2B PRKCD PRKCG PRKG1 PRKG2 PRMT2 PRMT7 PRND PRNP PROX1 PRPS1 PRR13 PRR15 PRR15L PRR5L PRR7 PRRG4 PRSS16 PRSS3 PRSS8 PRX PSAP PSD3 PSD4 PSENEN PSMB8 PSMB9 PSME1 PSME2 PSPC1 PTBP3 PTCH1 PTGDR PTGES PTGR1 PTHLH PTMA PTN PTOV1 PTPN14 PTPN18 PTPN3 PTPRF PTPRG PTPRH PTPRK PTPRU PURG PVR PXDC1 PXDN PYCARD PYGB PYGO1 QDPR QKI QPCT QPRT RAB11FIP2 RAB17 RAB22A RAB25 RAB27B RAB29 RAB36 RAB3GAP2 RAB40B RAB6B RABL2A RABL6 RALGAPA2 RANBP10 RAP1GAP2 RARRES1 RASGEF1A RASGRF2 RASSF4 RASSF6 RASSF7 RASSF8 RAVER2 RAX RBBP8 RBM10 RBM23 RBM24 RBMS1 RBP1 RBP2 RCC1 RCL1 RCN2 RCN3 RDX REEP2 REEP6 REG4 REPS2 RESF1 RETSAT RFLNA RFTN1 RFX2 RFX3 RGL2 RGS11 RGS5 RHBDD2 RHOBTB2 RHOBTB3 RHOC RHOQ RHPN1 RIBC2 RIC3 RIF1 RILP RIMKLB RIPK3 RIPOR1 RIPPLY3 RMND1 RNASE1 RNASET2 RNF125 RNF128 RNF138 RNF182 RNF186 RNPEPL1 ROBO2 ROBO3 ROPN1L RPE65 RPGR RPL30 RPL36AL RPL6 RPS6KA3 RRAD RRBP1 RREB1 RRM2 RSPH4A RSPH9 RSPO1 RSPO2 RTL8B RTL8C RTN1 RTP4 RUSC1 RUVBL1 S100A10 S100A14 S100A16 S100A6 S100A9 S100B S100P SACK1B SACK1E SACK1F SACK1G SACS SALL4 SAMD9 SAMD9L SAPCD2 SAR1B SAT1 SATB2 SAV1 SAXO6 SCD SCD5 SCG5 SCN9A SCNN1A SCNN1D SCOC SCRN1 SDC1 SDCBP SDCBP2 SDHAF1 SEC14L1 SEC14L2 SELENBP1 SELENON SELENOP SEMA3F SEMA4F SEMA6C SEMA6D SEPHS2 SERINC2 SERINC3 SERP1 SERPINA1 SERPINA10 SERPINA4 SERPINA7 SERPINB1 SERPINB6 SERPINE1 SERPINF1 SERPING1 SERPINI2 SERTM1 SFN SGK2 SH2B3 SH2D3A SH2D4A SH3BGRL2 SH3BP1 SH3BP4 SH3RF1 SH3RF2 SH3YL1 SHANK3 SHH SHISAL1 SHROOM1 SHTN1 SI SIAE SIDT1 SIGIRR SIPA1L2 SIRT7 SIX3 SKAP2 SKIL SLC13A1 SLC13A2 SLC13A4 SLC15A1 SLC15A4 SLC16A2 SLC16A3 SLC16A6 SLC16A9 SLC17A1 SLC17A4 SLC17A5 SLC17A8 SLC17A9 SLC19A3 SLC1A1 SLC1A3 SLC1A5 SLC22A17 SLC22A23 SLC23A1 SLC25A1 SLC25A10 SLC25A22 SLC25A4 SLC26A11 SLC26A2 SLC26A3 SLC26A6 SLC27A1 SLC28A1 SLC2A1 SLC2A12 SLC30A10 SLC35A3 SLC35D1 SLC35D2 SLC35F1 SLC36A1 SLC36A4 SLC37A1 SLC37A3 SLC37A4 SLC38A1 SLC38A11 SLC38A3 SLC38A5 SLC39A10 SLC39A12 SLC39A14 SLC39A3 SLC39A4 SLC39A5 SLC39A6 SLC39A8 SLC40A1 SLC41A1 SLC41A3 SLC44A1 SLC44A3 SLC44A4 SLC46A3 SLC4A10 SLC4A3 SLC4A4 SLC4A5 SLC4A7 SLC4A8 SLC50A1 SLC51A SLC52A1 SLC5A1 SLC5A12 SLC5A3 SLC5A6 SLC5A9 SLC67A1 SLC6A15 SLC6A7 SLC6A8 SLC7A1 SLC7A6 SLC7A7 SLC7A8 SLC7A9 SLC9A2 SLCO2B1 SLCO3A1 SLCO4C1 SLITRK5 SLITRK6 SMAD9 SMAGP SMARCA1 SMARCD3 SMC3 SMIM14 SMIM22 SMIM24 SMIM31 SMIM32 SMLR1 SNAP91 SNRPD1 SNRPN SNTA1 SNX30 SNX5 SORBS1 SORL1 SORT1 SOSTDC1 SOWAHA SOX1 SP100 SP140L SP6 SPAG17 SPAG6 SPAG8 SPATA17 SPATA18 SPC25 SPDEF SPEF1 SPEF2 SPIB SPINK1 SPINK4 SPINT1 SPIRE2 SPMIP6 SPOCK2 SPON1 SPOP SPR SQOR SREBF1 SREBF2 SRGAP3 SRM SSH3 SST SSTR1 ST14 ST6GALNAC1 STAP2 STARD10 STAT1 STAT6 STEAP1 STEAP2 STIM2 STING1 STK33 STK36 STK39 STMN3 STON2 STPG1 STRA6 STX3 STX7 STXBP2 STXBP5 SUCLG1 SULF1 SULF2 SULT1A1 SULT1B1 SULT1C2 SULT1C4 SULT1E1 SULT2A1 SUMO1 SUOX SV2A SYBU SYK SYNE1 SYNE2 SYNGAP1 SYNGR1 SYNJ2 SYS1 SYT11 SYT13 SYT14 SYT17 SYT7 SYTL2 TAC3 TACC1 TACR3 TAF1D TANC1 TANC2 TAPBP TC2N TCEA3 TCEAL2 TCEAL3 TCEAL4 TCEAL7 TCEAL9 TCF7 TCF7L2 TCN2 TDP2 TDRP TEKT1 TEKT2 TEKT4 TENT5A TEP1 TERF2IP TES TFCP2L1 TFEC TFF1 TFF3 TFPI TGFB3 TGM2 TGOLN2 TIMP1 TIMP3 TINAG TINAGL1 TJP1 TJP3 TKFC TLCD2 TLCD5 TLE2 TLE4 TLR2 TM4SF18 TM4SF20 TM4SF5 TM6SF2 TM9SF3 TMBIM1 TMC4 TMC5 TMC6 TMCC3 TMEM109 TMEM120A TMEM120B TMEM125 TMEM130 TMEM132A TMEM135 TMEM141 TMEM144 TMEM158 TMEM176A TMEM176B TMEM184A TMEM201 TMEM230 TMEM231 TMEM236 TMEM238 TMEM256 TMEM37 TMEM38B TMEM42 TMEM44 TMEM45B TMEM54 TMEM63A TMEM64 TMEM65 TMEM82 TMEM87A TMEM87B TMEM88 TMEM9 TMEM92 TMEM98 TMPRSS2 TMPRSS4 TMX4 TNFRSF11A TNFRSF11B TNFRSF14 TNFRSF1B TNFSF10 TNNC1 TNNC2 TOGARAM2 TOMM34 TOX3 TPBG TPD52 TPD52L1 TPGS2 TPM3 TPPP3 TPRG1L TPRN TRABD2A TRAPPC10 TREH TREM1 TRIM10 TRIM14 TRIM15 TRIM2 TRIM26 TRIM31 TRIM38 TRIM45 TRIM63 TRIM8 TRIP4 TRIP6 TRMT112 TRMT9B TRPC1 TRPM3 TRPM4 TRUB1 TSGA10 TSNAXIP1 TSPAN1 TSPAN13 TSPAN4 TSPAN8 TSPAN9 TSPO TSPOAP1 TSPYL5 TST TSTD1 TTC22 TTC38 TTC39A TTC39B TTF2 TTLL4 TTLL7 TTR TUBAL3 TUBB TUBB6 TUBG2 TUSC3 TVP23A TXN TXNDC15 TXNDC17 TXNIP TYRP1 UBA2 UBN1 UBXN10 UBXN11 UGDH UGT2A3 UGT2B7 UGT8 UNC119B UNC5CL UNC80 UPK3A URAD USH1C USP11 USP37 USP53 UTP11 UVRAG VAMP8 VAT1L VAV3 VCF2 VDR VIL1 VILL VIM VIPR1 VKORC1 VMA22 VMP1 VPS13A VPS29 VSIG10 VSIG2 VWA2 VWA3A WASF1 WDFY3 WDR17 WDR35 WDR47 WDR49 WDR54 WDR91 WDR93 WFDC1 WFIKKN2 WHRN WIF1 WLS WNK1 WNK4 WNT2B WNT5B WTIP WWC3 XBP1 XDH XK XPNPEP2 XPO6 XPOT XPR1 XRN1 YDJC YEATS2 YPEL2 YPEL3 YWHAH ZBBX ZBTB20 ZBTB38 ZBTB7A ZBTB9 ZC3HAV1 ZCCHC12 ZDBF2 ZDHHC11 ZDHHC14 ZFP62 ZFP91 ZFYVE16 ZFYVE28 ZG16 ZIC1 ZIC2 ZIC3 ZIC4 ZIC5 ZMIZ2 ZMYND10 ZNF106 ZNF160 ZNF185 ZNF195 ZNF385A ZNF395 ZNF449 ZNF483 ZNF503 ZNF521 ZNF524 ZNF600 ZNF662 ZNF667 ZNF703 ZNF706 ZNF772 ZNF789 ZSCAN18 ZSCAN32

Column: mmc20.xlsx-TablS19-Unnamed_1
Genes (63): ATOH7 BATF3 BHLHE22 BHLHE23 CREM FIGLA FOXA1 FOXA2 FOXA3 FOXB1 FOXC1 FOXC2 FOXD1 FOXD2 FOXE1 FOXF2 FOXG1 FOXI1 FOXK1 FOXK2 FOXL1 FOXO3 FOXO4 FOXO6 FOXP1 FOXP2 FOXP3 GATA3 GATA6 GSC GSC2 HESX1 HNF1A HNF1B HNF4G MEIS3 MNX1 MSC MSGN1 NEUROD1 NEUROD2 NEUROG1 NEUROG2 NFATC4 OLIG1 OLIG2 OLIG3 ONECUT3 OTX2 PITX3 PPARD PRDM4 RFX1 RFX2 RFX3 RFX4 RFX5 RHOXF1 RXRB RXRG SCRT1 SNAI2 ZKSCAN1

Column: mmc23.xlsx-TableS22-TableS22
Genes (11): ALDH1A1 CDH1 CHGA CLDN7 ERBB3 FOXA1 FOXA2 KRT18 KRT8 NCAM1 SYP
